Paper: PMC8517214
Gene lists read by software from the paper's tables and supplementary files (Rummagene). Names were converted to human gene symbols, whatever the organism studied; row order is not kept.

Column: main.nxml--Gene
Caption: AHR targets at 30 min of WSP exposure that sharply decreased after 120 min (**Table 1**)  Selected targets from early peak cluster of WSP-induced genesLog2 fold changeIL24EGR1KRT17LHX4MAFFTAGLNCCN2SPOCD1TIPARPSRFMYH9CYP1B1DNMT3LAHRRCYP1A1ALDH3A1ARNT2MT2AMEF2ACCR7CYP1A2
Genes (21): AHRR, ALDH3A1, ARNT2, CCN2, CCR7, CYP1A1, CYP1A2, CYP1B1, DNMT3L, EGR1, IL24, KRT17, LHX4, MAFF, MEF2A, MT2A, MYH9, SPOCD1, SRF, TAGLN, TIPARP

Column: mmc2.xlsx-ChIP-qPCR_PRIMERS-Supplemental_Table_S2_ChIP-qPCR_primer_sequences
Caption: Supplemental Table S2
Genes (6): CCR7, CYP1B1, DNMT3L, IL24, LHX4, MEF2A
